Paper: PMC10679464
Source: Rummagene, which extracts columns of genes from supplementary tables. Genes are given as human symbols even where the study used another organism, and not in the table's order.

Column: Table_1.docx-0-Genes
Caption: the target DEPs and peptides determined by label-free and PRM can be displayed in **Supplementary Table S1**  Click here for additional data file
Genes (9): PGK1, GPAT3, ALDOA, H3-7, LPCAT2, TALDO1, GSTO1, GSTP1, HEXB
